Gene lists read by software from the paper's tables and supplementary files (Rummagene). Names were converted to human gene symbols, whatever the organism studied; row order is not kept.

Genes (12): C12orf57 SUPT20H C9 C7 C4A PLAC8 TBL1XR1 C6 C2 NUCLEOLIN BBS9 C3
Column: sciadv.aei4749_sm.pdf-2-Atom

Paper: PMC13557060
